Source: Rummagene, which extracts columns of genes from supplementary tables. Genes are given as human symbols even where the study used another organism, and not in the table's order.

Genes (13): HNMT, MUC13, SLC16A1, SLC15A1, SI, SLC39A4, SLC30A1, CCK, OCLN, IFNGR1, SLC13A1, HSD11B1, IGF1R
Column: 41598_2021_Article_2754.nxml--Gene
Caption: genes from all functional groups showed significant changes after weaning as shown in Table **2**  Statistically significant differences observed in jejunal gene expression between suckling and weaned pigletsOCLNMUC13IFNGR1PPARGC1αSLC16A1SLC15A1SLC13A1SLC30A1SLC39A4SIHNMTCCKIGF1RHSD11B1

Paper: PMC8648723
